Gene lists read by software from the paper's tables and supplementary files (Rummagene). Names were converted to human gene symbols, whatever the organism studied; row order is not kept.

Genes (6): CD44 COL4A1 P3H1 SDC1 SERPINE1 TGFBI
Column: DM2022-1289445.nxml--Factors
Caption: − 05∗COL4A1 expression level + (2.04E − 05∗TGFβ1 expression level) + (0.000247∗SERPINE1 expression level) (**Table 1**)  Genes contained in the prognostic model of breast cancerAgeCD44P3H1SDC1COL4A1TGFBISERPINE1

Paper: PMC9352481
